Paper: PMC12627341
Gene lists read by software from the paper's tables and supplementary files (Rummagene). Names were converted to human gene symbols, whatever the organism studied; row order is not kept.

Column: mmc1.docx-10-Primary_antibody
Genes (10): CD163, HLA-G, MRC1, PTP4A3, PRL, POU5F1, NCAM1, CD8A, CD274, CD68
